Paper: PMC7906162
Source: Rummagene, which extracts columns of genes from supplementary tables. Genes are given as human symbols even where the study used another organism, and not in the table's order.

Column: aging-13-202322-s005.docx-0-Gene
Caption: with BW variation, which were located on 22 chromosomes (1–22), annotated to 179 genes (**Supplementary Table 4**)
Genes (130): OR5B3 PPA2 JAZF1 TGFBR3 OLFM4 JAG1 SKP2 PIK3R1 SERTAD3 CDKAL1 ITPR3 DUSP15 MLN EIF2B5 UTP25 CC2D2A ZNF212 MAP3K10 KCNN3 PML PTPN11 C20orf203 CCDC12 FABP2 ATP6V1E2 DAP3 PLCE1 KLK13 CASP12 ZDHHC1 STRBP CCND1 GPR139 ADCY5 KDM8 ATXN2 PDXDC1 ESR1 PNPO SFXN2 RNF135 PRTFDC1 FCHO1 MACF1 CRADD PDE5A HMGA2 LRP1 L3MBTL3 ITPR2 ZHX3 ZBTB6 FNDC3B CENPE MPPED2 KCNK2 SLC45A4 IGF1R MEGF8 KCNN4 IDE EPB41L3 SUN2 DVL2 NLRC5 MAP4 VIPR2 PIGF FGF6 ZBTB7B SBF2 CABLES1 GDF5 SMC1B DNAJC5 KLHL29 CENPK NOL11 LEPR WBP1L RARA ACVR1C TBX20 MYT1L CAMK2B TEF ABO AKAP13 SLC38A1 UNC5C CDC25A PEPD EPAS1 CALU ITGA3 FOXN3 DAB2 PARVA CENPF PDE10A FURIN CPB1 TOP1 PAPPA2 TMEM247 ADRB1 LPAR6 FAM184B AGGF1 HHIP DPY19L1 MFSD2B GNAL CUBN S1PR2 KCNJ16 GOSR1 FERMT2 HSPA12A ENPP2 TCF20 HSPG2 JCAD OGDH MERTK PTCH1 ASAP2 LCORL TCHHL1 WNT4

Column: aging-13-202322-s007.docx-0-Gene
Caption: for BW, 182 of which (79.5%) were also significant in the original cFDR research (**Supplementary Table 6**)
Genes (146): TOP1 ATP6V1E2 OR5B3 ENPP2 HSPA12A GOSR1 UNC5C VIPR2 PNPO MERTK FGF6 SERTAD3 SLC38A1 CRADD ZHX3 KCNE4 SKP2 MEGF11 STRBP MLN TGFBR3 HHIP NLRC5 MPDZ ZBTB38 KDM8 LEPR ADCY5 NOL11 SUN2 WBP1L EPB41L3 SLC45A4 GPR139 PIK3R1 CNTN4 ANXA1 DNAJC5B RP1 SMC1B KCNJ16 AKAP13 FURIN FNDC3B CENPK ADRB1 CPB1 MAP4 MEGF8 NPEPL1 LPAR6 L3MBTL3 DOCK9 IGF2 WDR46 PEPD CCND1 ABO EPAS1 ZBTB7B S1PR2 SFXN2 THOC5 ZDHHC1 ANO1 FOXN3 ZBTB6 ESR1 UTP25 PDXDC1 MTNR1B JAZF1 OLFM4 DPY19L1 FARS2 CENPF KCNK2 JCAD CUBN TCHHL1 SND1 KCNN4 DAP3 PRTFDC1 GRM4 GRB10 IDE ITGA3 FCHO1 CIB4 CALU HMGA2 CCDC12 PLCE1 MPPED2 PRCD LCORL BAK1 EIF2B5 ITPR3 MFSD2B MACF1 PARVA C20orf203 ZNF212 KLHL29 JAG1 PTPN11 HSPG2 PRPF31 WNT4 MYT1L TMEM200A GDF5 PIGF PTCH1 ACVR1C CDKAL1 TCF20 TMEM247 DUSP15 ATXN2 IGF1R ABCC9 ASAP2 AGGF1 DNAJC5 DAB2 RNF135 CABLES1 PAPPA2 PML KCNN3 TBX20 DVL2 SAMD3 TEF FAM184B ZBTB46 PDE10A CENPE PPA2 ITPR2 CAMK2B CASP12 SBF2

Column: aging-13-202322-s002.docx-0-Gene
Caption: which were located on 20 different chromosomes (1–17, 19, 21–22), annotated to 98 genes (**Supplementary Table 1**)
Genes (75): SNRPD3 ABCG8 DAB2IP SMG6 TGFB1 NT5C2 SLC22A2 RAPH1 LDLR FNDC3B COL4A1 CC2D2A OGDH SWAP70 APOC1 RORC MYBPHL WDR12 PLG IP6K2 FURIN IGF2R COL4A2 FLT1 MMP13 FCHO1 KLHL29 ZC3H12D SPECC1L IGF1R TEX2 PTPN11 FABP2 TRIM5 TMEM41B ATXN2 TCF21 NAA25 ABI2 ADAM17 MFSD2B ALDH2 BORCS7 FGD5 JCAD PDE5A TWIST1 ABO SLC22A3 MTMR3 PIK3R1 CCND1 ZBTB7B TMED10 APOE IL6R ADAMTS7 LAMB2 PCSK9 SF3A3 MORF4L1 KLK13 VEGFA CYP46A1 TOM1L2 OBP2B TAF1A DAP3 KCNN4 KIAA1217 MRAS ERG ANXA9 LRP1 PHACTR1

Column: aging-13-202322-s004.docx-0-Gene
Caption: for CAD, 73 of which (65.8%) were also significant in the original cFDR research (**Supplementary Table 3**)
Genes (72): PLG CYP46A1 TGFB1 MRAS HTRA1 ZC3H12D SWAP70 SF3A3 PCSK9 SLC22A3 RAPH1 COL4A1 DYSF SMG6 TSHZ3 FLT1 CTSH APOE APOC1 GSTM4 PARD3B ZBTB7B ABO ADAMTS7 COL4A2 PHACTR1 TCF21 PRPF31 HMGA2 PLAUR LPL TWIST1 FURIN TMED10 ERG ANXA9 SLC22A2 KLHL29 MUC22 IGF2R TEX2 SPECC1L DAB2IP BORCS7 PTPN11 LDLR SRP54 PLPP3 NECTIN2 TNS1 PCDHGA8 ABCG8 NAA25 JCAD ALDH2 ABI2 GCK MORF4L1 NME9 CTSS ATXN2 MYBPHL ZNF827 MMP13 WDR12 MFSD2B IP6K2 FCHO1 ZEB2 SMAD3 TAF1A ASCC1
